Paper: PMC6836352
Source: Rummagene, which extracts columns of genes from supplementary tables. Genes are given as human symbols even where the study used another organism, and not in the table's order.

Column: 12864_2019_Article_6198.nxml--Candidate_genes
Caption: in the Djallonke sheep, including 14 that were shared with the Sahelian sheep (Table **6**)  Candidate genes for tropical adaptation co-localised with regions of reduced heterozygosity in Djallonke and Sahelian sheepGNAI3LMLNIL12RB2ALCAMSYNJ1NPR2KRIT1TSPAN12APCABCG2FGF5BMP4OLR1TRHDEMSRB3ALKIL1R1IL7ATP12APCDH9PDK2NF1NFATC2PLCB1OR2AG1PRLRELF2PGRMC2ABHD2ALDH1A3FOXG1MITFGLB1SUCLG2HSPA1AIFITM21BATF2
Genes (8): ARHGAP15, CD19, CTSS, INHBA, RAB35, SCAMP1, STX7, TICAM1

Column: 12864_2019_Article_6198.nxml--Candidate_Gene
Genes (24): ABCB9, AREG, ATP2B1, CHI3L2, CHIA, CXCL12, CXCR6, DENND2D, FCER2, HRH1, IFNG, IL17RB, IL20RA, KIT, LAMC1, LRP8, MUC15, NSUN2, PAK4, PIK3CD, RELN, SOX9, SUGT1, UBE2N

Column: 12864_2019_Article_6198.nxml--Candidate_gene
Genes (36): ABCG2, ABHD2, ALCAM, ALDH1A3, ALK, APC, ATP12A, BATF2, BMP4, ELF2, FGF5, FOXG1, GLB1, GNAI3, HSPA1A, IL12RB2, IL1R1, IL7, KRIT1, LMLN, MITF, MSRB3, NF1, NFATC2, NPR2, OLR1, OR2AG1, PCDH9, PDK2, PGRMC2, PLCB1, PRLR, SUCLG2, SYNJ1, TRHDE, TSPAN12
